Paper: PMC12126899
Gene lists read by software from the paper's tables and supplementary files (Rummagene). Names were converted to human gene symbols, whatever the organism studied; row order is not kept.

Column: 41065_2025_Article_429.nxml-Table_1-Gene
Genes (6): KRAS, GAPDH, TERT, FOXE1, BRAF, PDGFRA
